Gene lists read by software from the paper's tables and supplementary files (Rummagene). Names were converted to human gene symbols, whatever the organism studied; row order is not kept.

Genes (15): ADA, ATM, BTK, CTSC, CYBB, DCLRE1C, ELANE, IL12RB1, IL2RG, JAK3, MVK, PIK3R1, RAG2, SH2D1A, WAS
Column: v1.xml-Table_2-Gene; v1.xml-Table_3-Gene

Paper: PMC11014423
